Source: Rummagene, which extracts columns of genes from supplementary tables. Genes are given as human symbols even where the study used another organism, and not in the table's order.

Genes (56): ADCY10, ADIPOR2, ADSS1, ALDH2, AMOTL2, ANGPT1, ANKRD17, ANKS6, APOBEC3C, APOBEC3F, APOD, AQP7, ARHGAP33, ASPM, ATPSCKMT, BEND3, BICRAL, CAMK2G, CDC42SE1, CEP170, CLEC16A, CMC2, CMTM5, CNIH2, COPS8, CPSF4, CRYBA2, CTF1, DAPK2, DDX24, DDX5, DECR1, DRAP1, EIF2S2, EIF3E, FAM110A, FAM222B, FASTK, FECH, FIG4, GARIN1B, GET3, GLOD4, GTF2F2, GTF3A, IRF9, ISG15, ITGAE, KDM2A, MED17, MTMR9, RPL24, RPL28, SACK1F, ZNF284, ZNF345
Column: 41540_2019_90_MOESM4_ESM.xlsx-BRCA_GeneSets-Unnamed_45
Caption: of the data, the clusters of co-expression (subsequently referred to as modules, Supplemental Table **2**)  Supplemental Table 2

Genes (52): ADCYAP1, ADIRF, AFF1, ALDH7A1, AMMECR1, AMPH, ANGPTL4, ANO3, APOBEC3F, APOLD1, ARAP1, ARHGEF3, ATAD5, ATAT1, BFSP1, BLOC1S6, BRD2, CAMTA2, CDC73, CFAP58, CLN3, CMIP, CMTM4, CNIH2, COL26A1, COQ6, CS, CYSRT1, DCAF7, DDX42, DERL1, DHRS7, EIF1AD, EIF3H, ESS2, FAM217B, FAM222B, FAXC, FBXL20, FOXO3, GTF3A, ING1, ISG15, LGALS3BP, MACROD1, MMP28, MTUS1, RPL26, RPL29, SIRAL2, ZNF302, ZNF347
Column: 41540_2019_90_MOESM4_ESM.xlsx-BRCA_GeneSets-Unnamed_46
Caption: of the data, the clusters of co-expression (subsequently referred to as modules, Supplemental Table **2**)  Supplemental Table 2

Genes (49): ADD2, ADPRHL1, AFF3, ALPK2, AMMECR1L, ANGPTL2, ANKRD35, ANKRD37, ANP32B, APOBEC3G, ARAP3, ARHGEF10L, ATF5, ATF6B, BIRC5, C6orf89, CAPN3, CEP170, CHD1L, CMTR2, COL26A1, COX16, CPLX2, CTAGE15, DCTN1, DDX5, DGAT1, DGKE, DLST, ELMO2, ELOC, EMSY, EWSR1, FBXL20, FBXL4, FLOT2, FOCAD, FOXRED2, ING1, INTS6, LGALS3BP, MAP3K11, MITD1, MRPL41, NEIL2, RPL27, RPL31, ZNF304, ZNF350
Column: 41540_2019_90_MOESM4_ESM.xlsx-BRCA_GeneSets-Unnamed_47
Caption: of the data, the clusters of co-expression (subsequently referred to as modules, Supplemental Table **2**)  Supplemental Table 2

Genes (55): ADGRB3, ADRB1, AFMID, ALPK3, AMY2B, ANKH, ANKRD45, ANOS1, ANXA3, AP1M1, APOBEC3G, APOBR, AQP7, ARHGAP6, ARID1A, ATG4B, CAPRIN2, CFAP58, CHTOP, CMTM4, CNEP1R1, COG7, CPLX2, CPNE9, CPPED1, CUX1, CYP2W1, DCTN5, DDX42, DHX40, DNAAF2, EMC2, ERGIC3, ESRRA, FAHD2A, FBXO30, FLOT2, FRK, G6PC3, GAS2L1, GBA2, GCC1, ICA1, INTS6, IPO5, KIF1C, MAP4K2, MBD2, MRE11, MRPS2, NUDT18, RPL28, RPL34, ZNF320, ZNF382
Column: 41540_2019_90_MOESM4_ESM.xlsx-BRCA_GeneSets-Unnamed_48
Caption: of the data, the clusters of co-expression (subsequently referred to as modules, Supplemental Table **2**)  Supplemental Table 2

Genes (57): ADGRE3, ADSS1, AGAP1, AMOTL2, ANAPC7, ANKRD6, ANKS6, ANP32A, ANXA5, AP2A1, APOBR, APOC1, ARAP1, ARHGAP20, ARIH2, ATG4D, ATL3, BLM, CBL, CEP43, CHD1L, CLK2, CMTR2, CNOT1, COQ7, CPNE9, CPSF2, CSMD3, CYCS, CYSTM1, DCTPP1, DGKE, DNAL1, DPY19L4, DUS1L, ENHO, EXOC2, EXOSC1, FUCA2, G6PC3, GCAT, GCLM, GGNBP2, GK3, GNE, IPO5, KBTBD6, MARK2, MEX3C, MRPL16, MRRF, PCM1, RPL29, RPL35, SACK1F, ZNF329, ZNF383
Column: 41540_2019_90_MOESM4_ESM.xlsx-BRCA_GeneSets-Unnamed_49
Caption: of the data, the clusters of co-expression (subsequently referred to as modules, Supplemental Table **2**)  Supplemental Table 2

Genes (54): ADGRG2, AFF1, AGBL2, AMPH, ANAPC10, ANO3, ANO6, ANP32E, ANXA8, AP2M1, APOC1, ARAP3, ARHGEF6, ATG9A, ATOH1, BOLA2, BRD2, CBX6, CHTOP, CNEP1R1, CNFN, COG4, CRAMP1, CSMD3, CYP4F12, DAAM1, DCUN1D3, DHX40, DLD, DSCC1, DYNLL2, EAPP, FADD, FAM110A, FIG4, GFPT1, GGNBP2, GHDC, GID8, GOLGA7B, GOLPH3, ITGAE, KBTBD6, KBTBD7, LY6E, MED19, MIB1, MSANTD4, MVB12B, PEBP4, RPL31, RPL35A, SIRAL2, ZNF345
Column: 41540_2019_90_MOESM4_ESM.xlsx-BRCA_GeneSets-Unnamed_50
Caption: of the data, the clusters of co-expression (subsequently referred to as modules, Supplemental Table **2**)  Supplemental Table 2

Genes (53): ADGRG3, AFF3, AGL, ANAPC13, ANGPTL2, ANP32B, ANTXR1, ANXA4, AP1S3, AP2S1, APOE, ARHGAP6, ARHGEF15, ATN1, BOLA3, C6orf89, CBX7, CLK2, CNIH4, CNOT1, COQ9, CREBBP, CYP4F12, DAD1, DCTN2, DNPEP, DUS4L, E2F5, EFCAB11, EIF4A3, ENY2, FAM217B, FOXO3, FOXRED2, GHDC, GINM1, GMEB2, GOSR1, GRAMD1C, GRAMD4, KBTBD7, KCNRG, LY6E, MEN1, MLLT3, MVB12A, NDOR1, NECTIN1, PPP1R3B, QNG1, RPL34, ZNF347, ZNF415
Column: 41540_2019_90_MOESM4_ESM.xlsx-BRCA_GeneSets-Unnamed_51
Caption: of the data, the clusters of co-expression (subsequently referred to as modules, Supplemental Table **2**)  Supplemental Table 2

Genes (53): ADGRV1, AFMID, AGR2, ANK3, ANKH, ANTXR2, ANXA3, ANXA7, AP3D1, APBA2, APOE, APOL1, ARHGAP20, ARHGEF28, ASAP3, ATP2A2, ATP5F1D, BORA, CCDC66, CNFN, COA6, COG4, COX4I1, CTF1, DDX31, DDX3X, DIO3, DUS1L, EBAG9, EFCAB3, EIF2B2, EPPK1, FIBP, GAS2L1, GNB2, GOPC, GOSR1, GPATCH8, GRHPR, GSS, GTPBP1, KCNRG, KPNA3, MOSMO, MPDZ, MVB12A, MX1, NDUFA8, NFRKB, PPP2CB, RPL35, ZNF350, ZNF416
Column: 41540_2019_90_MOESM4_ESM.xlsx-BRCA_GeneSets-Unnamed_52
Caption: of the data, the clusters of co-expression (subsequently referred to as modules, Supplemental Table **2**)  Supplemental Table 2

Genes (56): AGAP1, AGR3, ANKHD1-EIF4EBP3, ANKRD6, ANXA5, ANXA6, AP1AR, APBA3, APCDD1L, APOL1, APOL2, ARHGEF6, ARL15, ATG16L2, ATP5F1C, ATP6V1B1, BORCS5, CABLES1, CENATAC, CNIH4, COG2, COQ9, CSNK2A2, CYSRT1, DDX24, DIO3, DNAJA3, DYNLL2, EEF1D, EIF2S1, EIF4H, ESRP1, ETV4, FKBP2, FRK, GCAT, GPATCH8, GRB7, GSTK1, GTF2H5, GUCD1, GZF1, HAUS1, KIF1C, LAMP1, MRPL49, MX1, MX2, MYO5B, NELFB, NKAPD1, RESF1, RPL35A, RPL39, ZNF382, ZNF417
Column: 41540_2019_90_MOESM4_ESM.xlsx-BRCA_GeneSets-Unnamed_53
Caption: of the data, the clusters of co-expression (subsequently referred to as modules, Supplemental Table **2**)  Supplemental Table 2

Genes (53): ADH7, AGBL2, AGT, ANO6, ANXA8, AP1S1, APCDD1, APEX2, APOL2, APOL3, APP, ARHGEF15, ARMC2, ATP13A1, ATP1B2, ATP6V0B, BRCA2, CATSPER2, CCDC93, COA6, COPA, COX4I1, CTCF, DHRS7, DHRSX, DNASE1, EFR3A, EIF4A3, EIF5, EPHA1, EVPL, EXOSC4, FOXD4L1, FUCA2, GCLM, GOLGA7B, GRB7, GSDMB, GTF3C6, GUSB, HAUS6, HDHD5, KPNA3, LIG4, MX2, NARS1, NLRX1, NMI, NTMT1, PPP3CC, RPLP0, ZNF383, ZNF420
Column: 41540_2019_90_MOESM4_ESM.xlsx-BRCA_GeneSets-Unnamed_54
Caption: of the data, the clusters of co-expression (subsequently referred to as modules, Supplemental Table **2**)  Supplemental Table 2

Genes (56): ADM2, AGL, AHCYL1, ANKRA2, ANTXR1, AP1S3, AP3B1, APLN, APOL3, APOL4, ARHGAP1, ARHGAP5, ARHGEF28, ARRDC4, ATP13A2, ATP23, ATP2B3, BRIP1, CBFA2T2, COG2, COQ8A, CSNK2A2, CTU2, DCTN1, DLST, DNASE1L2, DUOXA2, EIF3E, ELF2, EXOC4, EXOC7, EXT1, GAB2, GFPT1, GID8, GRAMD4, GSDMB, HACE1, HDAC5, HDHD2, HIC2, HS3ST6, HYAL4, LAMP1, LNX2, NDUFB6, NDUFV1, NEURL3, NPAT, NT5C3A, NUP188, PRAG1, QNG1, SLC49A4, YJU2B, ZNF432
Column: 41540_2019_90_MOESM4_ESM.xlsx-BRCA_GeneSets-Unnamed_55
Caption: of the data, the clusters of co-expression (subsequently referred to as modules, Supplemental Table **2**)  Supplemental Table 2

Genes (58): ADPGK, ADRA1A, AGR2, AIG1, ANKRD13C, ANTXR2, AP3M1, APBA2, APOL4, APOL6, APOO, ARHGAP10, ARL15, ASPA, ATXN7, ATXN7L2, AUNIP, BRIX1, CBX5, CCDC136, COPA, COX20, CTCF, CYB5B, CYRIB, DCTN5, DNAAF2, DNAJC14, DUOXA2, DUSP15, EIF3H, ELAVL3, ETV4, FAAP100, GALE, GINM1, GMEB2, GTPBP1, HBS1L, HDAC5, HINT2, HIRA, HUS1B, IMMP2L, LIG4, MIDEAS, MOSMO, NFX1, NMI, NRGN, NUB1, ODF2, PAFAH1B2, PRELID2, RPL39, RPLP1, VCF2, ZNF415
Column: 41540_2019_90_MOESM4_ESM.xlsx-BRCA_GeneSets-Unnamed_56
Caption: of the data, the clusters of co-expression (subsequently referred to as modules, Supplemental Table **2**)  Supplemental Table 2

Genes (57): ADRA1A, ADRA2B, AGR3, AK5, ANKRD17, ANXA1, AP3S1, APCDD1L, APOL6, AQP9, ARAF, ARHGAP21, ARHGAP23, ARMC2, ASPRV1, AUP1, AURKB, AVIL, BRMS1L, CABLES1, CCNL1, COQ8A, CRH, CTU2, DBNDD1, DCTPP1, DNAL1, E4F1, ELAVL3, ELOC, EMC9, EN2, EVPL, GANAB, GNGT1, GOPC, GUCD1, HDAC2, HMGXB4, ICE1, IFT20, IGLL5, IMPDH1, LNX2, NT5C3A, NUDT2, NUDT22, OAS1, PANX1, PAXX, R3HCC1, RPLP0, RPS3, SACK1H, ZBED8L, ZNF416, ZNF470
Column: 41540_2019_90_MOESM4_ESM.xlsx-BRCA_GeneSets-Unnamed_57
Caption: of the data, the clusters of co-expression (subsequently referred to as modules, Supplemental Table **2**)  Supplemental Table 2

Genes (57): ADRA2B, ADRB3, AGT, AK7, ANXA6, AP4E1, APP, AQP9, ARAP2, ARHGAP22, ARHGAP24, ARHGDIA, ARMCX1, ASTN1, AVL9, B3GALT4, B3GNT8, BUB1, CATSPER2, CCDC142, CCNL2, COX20, CRTC2, CYB5B, DCUN1D3, DDX19A, DNHD1, EAPP, EARS2, EMC2, EN2, ENDOV, ERG28, EXOC7, FASTK, FBF1, GATD1, GSS, GTF2H5, HDDC2, HDHD5, HPS4, IDH3B, IER3IP1, IFT20, IRS2, LMTK2, LRATD2, LTO1, MBNL2, NUB1, OAS2, PHLPP1, RBPMS, RPS5, ZNF417, ZNF471
Column: 41540_2019_90_MOESM4_ESM.xlsx-BRCA_GeneSets-Unnamed_58
Caption: of the data, the clusters of co-expression (subsequently referred to as modules, Supplemental Table **2**)  Supplemental Table 2

Genes (55): ADRB3, ADTRP, AHCYL1, AK8, ANKRD37, APAF1, APCDD1, ARAP2, ARHGAP26, ARHGAP28, ARHGAP4, ARHGAP5, ARHGEF16, ARMCX2, ATOH8, B4GALNT4, B4GALT2, BARD1, BUB1B, CBFA2T2, CCDC152, CDK3, CRH, DAP3, DBNDD1, DDX19B, DNLZ, ECI1, EFCAB11, ENDOV, ENHO, ERH, FAAP100, FAM91A1, GTF3C6, GZF1, HIC2, HINT3, HRAS, IFT27, IFT52, IFT74, IRS2, JADE1, MCF2L, OAS1, OAS3, OSBP, PDIA4, PIAS2, RHOBTB2, RPLP1, RPS6, ZNF420, ZNF529
Column: 41540_2019_90_MOESM4_ESM.xlsx-BRCA_GeneSets-Unnamed_59
Caption: of the data, the clusters of co-expression (subsequently referred to as modules, Supplemental Table **2**)  Supplemental Table 2

Genes (49): ADTRP, AIG1, AIRIM, AKAP5, ANOS1, APC, ARHGAP1, ARHGAP4, ARHGAP42, ARHGAP9, ARHGEF17, ARMC6, ARMCX3, ATP1A2, B9D2, BAP1, BBS7, CBX5, CCNT1, CDK5RAP3, CIBAR1, CRTC2, DCAF6, DDX19A, DOLK, EEF2KMT, EIF2B2, EPHA7, EXD2, FDXR, HACE1, HIRA, HMGN3, IGFBP5, IMP4, JADE1, JOSD1, KANSL1, MBNL2, OAS2, OASL, PACS1, PIGO, PMPCA, PPP2R1B, RPS3, RPS7, SARAF, ZNF432
Column: 41540_2019_90_MOESM4_ESM.xlsx-BRCA_GeneSets-Unnamed_60
Caption: of the data, the clusters of co-expression (subsequently referred to as modules, Supplemental Table **2**)  Supplemental Table 2

Genes (55): AFF2, AK5, AKAP9, ANP32A, API5, ARHGAP10, ARHGAP15, ARHGAP21, ARHGAP9, ARHGEF4, ARHGEF40, ARMCX4, ARRDC2, AVPR1A, BABAM1, BCL2L10, CDK11A, DAP3, DDX19B, DDX28, DNAJA3, DOLPP1, EIF2S1, EIF3CL, ENY2, EPHA7, EPO, EXOC5, FAM216A, FBF1, FIRRM, FN3K, GCC1, HBS1L, HMGXB4, HS3ST6, HSF2, IL4I1, IMPACT, INHA, KANSL1, KAT2A, KCNG2, MCF2L, MED4, OAS3, PARP9, PIK3C3, PITPNM1, POMT1, PRDM10, RPS5, RPS9, SLC4A5, ZNF543
Column: 41540_2019_90_MOESM4_ESM.xlsx-BRCA_GeneSets-Unnamed_61
Caption: of the data, the clusters of co-expression (subsequently referred to as modules, Supplemental Table **2**)  Supplemental Table 2

Genes (56): AFF2, AFM, AK7, AKAP14, ANP32E, APIP, ARHGAP15, ARHGAP17, ARHGAP22, ARHGAP23, ARHGEF9, ARID5B, ASB16, BAG6, BCL2L11, BCL6B, BCL9L, BLTP2, CCDC142, CCZ1B, CELF6, CIMIP2C, DCAF6, DEF8, DEGS1, DNAJC5, DPH7, ELOB, EPO, EPPK1, FAAP24, FBXL6, FN3KRP, GEMIN6, HDAC2, HPS4, HUS1B, IBTK, INO80C, INTS4, ITPA, KAT2A, KCTD7, LRRC61, MGA, OASL, PARP12, PLAA, PLCB3, PPP6C, PTS, RPS10, RPS6, SLC25A37, ZNF470, ZNF548
Column: 41540_2019_90_MOESM4_ESM.xlsx-BRCA_GeneSets-Unnamed_62
Caption: of the data, the clusters of co-expression (subsequently referred to as modules, Supplemental Table **2**)  Supplemental Table 2

Genes (56): AFM, AGAP2, AK8, AKR1A1, ANXA4, ARFIP1, ARHGAP17, ARHGAP24, ARHGAP25, ARHGAP26, ARL4A, ARMC9, ARMCX6, ASIC1, BAHCC1, BCL2L12, BEND5, BLTP2, CCDC152, CDK13, CEP135, DDX28, DEMA1, DENND1B, DHODH, DNASE1, DPM2, EIF5, EME2, ESRP1, FABP2, FDXR, FOXK2, FZD6, GGCT, HDDC2, ID2, IL20RA, INTS5, KCTD1, KIAA1671, KPNB1, LRWD1, MED4, MICU2, PARP14, PARP9, PLGRKT, POLR2G, PSMB7, PUS3, RPS12, RPS7, TDRP, ZNF471, ZNF552
Column: 41540_2019_90_MOESM4_ESM.xlsx-BRCA_GeneSets-Unnamed_63
Caption: of the data, the clusters of co-expression (subsequently referred to as modules, Supplemental Table **2**)  Supplemental Table 2

Genes (59): AGAP2, AGER, AKAP5, AKR7A2, ANXA7, ARHGAP12, ARHGAP25, ARHGAP27, ARHGAP28, ARHGAP42, ARL4C, ARRDC4, ARSB, ASIC3, BAK1, BCL7A, BMP6, BTAF1, CCNT1, CEP104, CEP164, CFAP20DC, DEF8, DEGS1, DENND4B, DHX38, DNASE1L2, EDF1, ELF2, EXOSC4, FAAP24, FAM3D, FKBP3, FN3K, FTSJ3, GK3, HINT3, IDH3B, IRAK1BP1, KAT5, KDM3A, KIF3B, KLHL22, KPNB1, KRT10, MBLAC1, MGA, MIPEP, PARP12, PCGF5, PLPP6, PPFIA1, PSMD5, RBM7, RPS13, RPS9, TNFRSF10A, ZNF529, ZNF565
Column: 41540_2019_90_MOESM4_ESM.xlsx-BRCA_GeneSets-Unnamed_64
Caption: of the data, the clusters of co-expression (subsequently referred to as modules, Supplemental Table **2**)  Supplemental Table 2

Genes (55): AGER, AGMAT, AKAP9, AKR7A3, AP1AR, ARHGAP18, ARHGAP27, ARHGAP30, ARHGEF17, ARHGEF4, ARL10, ARSL, BAX, BEND3, BMPER, BTBD18, C4orf46, CES4A, CFLAR, DENND1B, DESI2, DHODH, DNAJA2, DUSP15, EIF4EBP3, ERCC4, EXT1, FABP2, FAM131C, FN3KRP, GAA, GET3, GPAA1, HMGN3, IFT27, IFT52, KATNA1, KCTD21, KDM4C, KPTN, KRT10, LASP1, MDH2, MICU2, MIDEAS, PARP14, PLAAT3, PPME1, PTGES2, RANBP6, RDX, RPS10, RPS14, TNFRSF10B, ZNF566
Column: 41540_2019_90_MOESM4_ESM.xlsx-BRCA_GeneSets-Unnamed_65
Caption: of the data, the clusters of co-expression (subsequently referred to as modules, Supplemental Table **2**)  Supplemental Table 2

Genes (55): AGMAT, AGRP, AKAP14, ALCAM, AP1S1, ARHGAP30, ARHGAP31, ARHGEF40, ARHGEF9, ARSI, ASPA, ATAD3A, BFSP1, BMX, C5orf34, CCZ1B, CHD4, CHD8, CYRIB, DENND4B, DHX38, DUS2, E4F1, ELP1, EMC9, ERI2, FAM181B, FAM3D, FOXK2, FUNDC1, GALK1, GPR35, HSF2, IMP4, IRF4, JOSD1, KDM2A, KDSR, KPNA5, LASP1, LBX1, LIG3, MEPCE, MIPEP, MRPS31, PCGF5, PLSCR1, PPP1CA, PTPN3, RBBP8, REXO2, RPS12, TNKS, ZNF543, ZNF568
Column: 41540_2019_90_MOESM4_ESM.xlsx-BRCA_GeneSets-Unnamed_66
Caption: of the data, the clusters of co-expression (subsequently referred to as modules, Supplemental Table **2**)  Supplemental Table 2

Genes (57): ABTB3, AGRP, AGTR2, AKR1A1, ALDH3A2, AP3B1, ARHGAP31, ARHGAP45, ARID5B, ARL1, ARL4A, ARRDC3, ARSJ, ASPRV1, ATAD3B, BCS1L, BIRC5, CDC42BPA, CHDH, CHKA, DESI2, DNAJA2, DYNC1LI2, EARS2, EMC3, ERG28, FAHD1, FIBCD1, FTSJ3, GALC, GDPD1, GNB2, GPT, INHA, ITIH1, KCNG2, LAMTOR1, LDLR, LIG3, LMBRD1, MOSPD3, MSS51, PHETA1, PLAAT3, PPM1K, PPP1R14B, PTPN9, RELCH, RGP1, RNF214, RPS13, RPS15A, SACK1H, SPACDR, TRIM35, ZNF548, ZNF569
Column: 41540_2019_90_MOESM4_ESM.xlsx-BRCA_GeneSets-Unnamed_67
Caption: of the data, the clusters of co-expression (subsequently referred to as modules, Supplemental Table **2**)  Supplemental Table 2

Genes (55): AGTR2, AGXT, AKR7A2, ALDH3B2, AP3M1, ARHGAP45, ARHGDIB, ARL4C, ARL5A, ARMC9, ART3, ASTN1, ATAD3C, BDH1, BRD10, BTNL9, C8G, CALCOCO1, CDK13, CHRNG, DUS2, ECI1, EDC4, ERH, FAM131C, FAM86B1, FOXD3, GAA, GGA3, GLRX5, GRHL2, GSTK1, IBTK, ITPA, JCHAIN, KCTD7, LIMK2, LRATD2, LSM14B, MACROD1, MRPS31, MRPS33, MTIF3, PLSCR1, PPP2R5B, PSME1, RABEPK, RNF38, RPS14, RPS16, RPUSD4, TTI2, UTP25, ZNF552, ZNF570
Column: 41540_2019_90_MOESM4_ESM.xlsx-BRCA_GeneSets-Unnamed_68
Caption: of the data, the clusters of co-expression (subsequently referred to as modules, Supplemental Table **2**)  Supplemental Table 2

Genes (54): AGXT, AHSP, AKR7A3, ALDH4A1, AP3S1, ARHGDIB, ARL10, ARL6, ARSB, ASAP1, ASPN, ATAT1, ATOH8, BICRA, BLM, C1QTNF2, C9orf40, CAMK2G, CEP104, CIART, CMBL, DNAH14, DYNC1LI2, EEF2KMT, ELMO3, EPB41L4B, EXD2, FAM181B, FAM91A1, FOXO4, GALK1, GMFB, GRINA, GUSB, IGF2R, KCNN3, KIAA1671, KLHL9, LMF2, MAP3K11, MAPRE1, MSS51, MTERF1, MTMR6, PLAAT4, PPM1K, PPP6R3, RABL6, RPS17, RTL5, SDHD, TUSC3, ZNF565, ZNF571
Column: 41540_2019_90_MOESM4_ESM.xlsx-BRCA_GeneSets-Unnamed_69
Caption: of the data, the clusters of co-expression (subsequently referred to as modules, Supplemental Table **2**)  Supplemental Table 2

Genes (56): AHSP, AICDA, AKT1, ALKBH6, AP4E1, ARID5A, ARL6IP5, ARSL, ASB1, ATF6B, ATL1, ATP1A2, BMS1, BOLA2, C1QTNF4, CAMTA2, CEP350, CIBAR1, CIRBP, CNOT4, DPM3, EDC4, EIF3CL, ETV2, EXOC5, FAM131B, FIBCD1, FUT7, GDPD1, GMPR2, GNA13, GSDMD, HADHB, IL20RA, KIF3B, KLHL22, LAX1, MAP4K2, MKKS, MTIF3, MTRF1, NAPEPLD, PRDX5, PSME1, RBM18, REC8, RPP25L, RPS15A, RPS19, SDHD, SIDT2, TOP6BL, UBXN8, UTP25, ZNF566, ZNF573
Column: 41540_2019_90_MOESM4_ESM.xlsx-BRCA_GeneSets-Unnamed_70
Caption: of the data, the clusters of co-expression (subsequently referred to as modules, Supplemental Table **2**)  Supplemental Table 2

Genes (56): AICDA, AIPL1, ALCAM, AMDHD1, ANTKMT, APAF1, ARID5A, ARL11, ARL6IP6, ARRDC3, ARSI, ASB9, AVPR1A, BOLA3, BPHL, C6, CAPN3, CFLAR, CLASRP, COCH, DNAH14, DSTYK, EIF5B, ELOB, ENKD1, EXOSC2, FAM216A, FOXD3, GATA5, GGA3, GPS1, HGH1, HIBADH, IRAK1BP1, KLRG2, LMBRD2, LRP11, LZTR1, MAP1LC3A, MARK2, MTMR6, N4BP2L2, NDUFA1, PLAAT4, PRPF19, REXO4, RNF213, RPRD1A, RPS16, RPS25, SIDT2, SIK2, SPINDOC, TSLIG3B, VPS37A, ZNF568
Column: 41540_2019_90_MOESM4_ESM.xlsx-BRCA_GeneSets-Unnamed_71
Caption: of the data, the clusters of co-expression (subsequently referred to as modules, Supplemental Table **2**)  Supplemental Table 2

Genes (58): AIPL1, AKAP4, ALDH3A2, AMIGO1, APC, ARL11, ARL8B, ARPC1B, ARSJ, ART3, ASS1, ATG4D, ATP8B2, BCL6B, BORA, BRAT1, C7, CAPRIN2, CHD4, CLCF1, DPM3, DUSP12, ELMO3, EME2, ESRP2, FAM234A, FBXL6, FERRY3, FOXO4, GNPNAT1, GRB2, HILPDA, HSF1, KATNA1, KPTN, LBX1, LTV1, MAFF, MAP2K4, MED19, MRGBP, MT-CO3, MTRF1, NAA16, NDUFB2, RAB1B, REC8, RNF20, RPS17, RPS27, RRAGA, RSAD2, SIK2, SLC11A2, TAFA2, WRN, ZNF569, ZNF585A
Column: 41540_2019_90_MOESM4_ESM.xlsx-BRCA_GeneSets-Unnamed_72
Caption: of the data, the clusters of co-expression (subsequently referred to as modules, Supplemental Table **2**)  Supplemental Table 2

Genes (56): AKAP4, AKAP6, ALDH3B2, AMN1, API5, ARL13B, ARPC1B, ARPC2, ASAP1, ATG7, ATP10A, ATP2B4, BORCS5, BRD4, C8orf88, CASTOR1, CHDH, CLCN6, COX19, DSTYK, DUSP23, ENTR1, ETFB, FAM53C, FBXL16, FUT7, FZD6, GNA13, GOLGA5, GPRASP3, HEATR6, HOMER1, HROB, HSPA4L, KPNA5, KRAS, LDLR, LOC102723407, LYRM2, MAPK1, MED9, MEN1, MRPS26, N4BP2L2, NAXD, RAD9A, RNF213, RPS19, RPS27A, RTP4, RTTN, SLC11A2, SLC37A4, XPO7, ZNF570, ZNF585B
Column: 41540_2019_90_MOESM4_ESM.xlsx-BRCA_GeneSets-Unnamed_73
Caption: of the data, the clusters of co-expression (subsequently referred to as modules, Supplemental Table **2**)  Supplemental Table 2

Genes (58): ABITRAM, AKAP6, AKR1C4, ALDH4A1, ANAPC4, APIP, ARL14EP, ARPC2, ARRB2, ASB1, ASPN, ATG9A, ATP10D, ATP6V0A4, BRCA2, BRPF1, C11orf96, C18orf21, CBL, CHRNG, CLK1, DUSP12, DYRK3, ENKD1, ENO3, EXOSC6, FCRLB, FKBP3, GATA5, GNAO1, GON7, GPS1, HSPB9, HYAL4, LIMK2, LMBRD1, LPCAT1, LRIT1, LRRC36, MANEA, MAPK11, MED11, NAA16, NCOA6, NDFIP2, ORC5, RBM4, RPS25, RPS28, RSAD2, SAMD9, SHB, SLC2A8, SLC37A4, SND1, ZNF221, ZNF571, ZNF586
Column: 41540_2019_90_MOESM4_ESM.xlsx-BRCA_GeneSets-Unnamed_74
Caption: of the data, the clusters of co-expression (subsequently referred to as modules, Supplemental Table **2**)  Supplemental Table 2

Genes (56): AKR1C4, AKR1D1, ALDH8A1, ANG, AQR, ARMCX5, ARRB2, ASB2, ASB9, ATG9B, ATL1, ATP6V1C2, ATXN1, BMP6, BRPF3, C16orf89, C18orf54, CBX6, CLK4, CMBL, CRCP, DUSP23, EDARADD, ERCC4, ESCO1, FA2H, FAM220A, FGFRL1, GPAA1, GPR22, GRB2, GSKIP, HELZ, IDH2, LMF2, LRRC36, LRRC37B, LRRIQ3, MAP3K7, MAPK12, MAST1, MEF2D, NAXD, NDRG3, NEK3, PDAP1, RCE1, RPS27, RPS29, RTP4, SAMD9L, SLC25A51, SLC27A4, SND1, SNX7, ZNF573
Column: 41540_2019_90_MOESM4_ESM.xlsx-BRCA_GeneSets-Unnamed_75
Caption: of the data, the clusters of co-expression (subsequently referred to as modules, Supplemental Table **2**)  Supplemental Table 2

Genes (57): AKR1D1, ALAS2, ALKBH6, ANKFN1, ARFIP1, ARPC3, ASB2, ASGR1, ASS1, ATN1, ATP6V1E2, AXIN2, BMPER, BRIP1, BSG, C21orf58, CA4, CBX7, CIAO2B, CLSTN1, CNOT4, CREB1, DYRK3, EDEM3, ERI2, ESF1, FBXW2, FKBP10, FUNDC1, GPR35, GSTZ1, HEATR6, HGS, IMMP2L, IMPA1, LRFN1, LRRC37B, LSM12, MAP1LC3A, MAP7, MB, MC3R, MRPL17, NDFIP2, NDUFAF5, NHLRC3, PEX1, RELA, RPS27A, RPSA, SAMD9, SETX, SLC45A3, SNPH, SNX19, ZNF546, ZNF600
Column: 41540_2019_90_MOESM4_ESM.xlsx-BRCA_GeneSets-Unnamed_76
Caption: of the data, the clusters of co-expression (subsequently referred to as modules, Supplemental Table **2**)  Supplemental Table 2

Genes (59): ALAS2, ALDH3A1, AMDHD1, ANKMY1, ARHGAP12, ARPP19, ASGR1, ASPHD2, ATP11A, ATP1A3, ATP2B4, ATP8B2, AXL, BMX, BPNT2, BRIX1, BTBD2, CACNA2D3, CCDC12, CNNM2, COCH, CREBZF, EDARADD, EFNA1, ERP29, ESRP2, FBXW5, FLYWCH1, GNAO1, GPT, GRIN1, HAUS4, HPCA, IMPDH1, LSM12, LSM14B, LZTR1, MAP2K4, MCAT, MCCC1, MEI1, MIS12, MRPL23, NEK3, NIPBL, NOP56, PLOD3, PSME3IP1, RNASEH2C, RPS28, RSL1D1, SAMD9L, SLC25A28, SMAD2, SNAPC4, SNX7, SRPRA, ZNF596, ZNF607
Column: 41540_2019_90_MOESM4_ESM.xlsx-BRCA_GeneSets-Unnamed_77
Caption: of the data, the clusters of co-expression (subsequently referred to as modules, Supplemental Table **2**)  Supplemental Table 2

Genes (57): ABTB3, ALDH3A1, AMIGO1, ARHGAP18, ARSK, ASPHD2, ATG4C, ATP10A, ATP11B, ATP5F1D, ATP6V0A4, AZIN2, BRMS1L, BYSL, CALCRL, CCDC51, COLQ, CTRB1, EDEM3, EFNA3, ETFB, FAHD1, FITM2, FLYWCH2, GALC, GPR22, GRHL2, HABP4, HELZ, HERC3, INTS8, ITCH, LRP11, MAFF, MANBAL, MBD1, MCM9, MED1, MED15, MED9, MNT, MRPL48, MT-CO3, NHLRC3, NSFL1C, NUDT15, PMPCB, RPS29, SEC11A, SETX, SMAD4, SNX19, SP100, SPOUT1, SRSF8, ZNF585A, ZNF610
Column: 41540_2019_90_MOESM4_ESM.xlsx-BRCA_GeneSets-Unnamed_78
Caption: of the data, the clusters of co-expression (subsequently referred to as modules, Supplemental Table **2**)  Supplemental Table 2

Genes (62): ALDOB, AMN1, ANKRD24, ASAH2B, ATG4C, ATP10D, ATP11C, ATP6V0A2, ATP6V1B1, ATP6V1C2, B3GLCT, BTBD10, BTG1, C6orf47, CABP7, CASQ2, CCDC66, CEP20, COQ10A, COX19, CYP3A4, EFNA1, EFNA4, EXOSC6, FAM86B1, FKTN, GLRX5, GPR162, GRINA, HES7, HGS, IFT43, INTS2, JPH1, KRCC1, LTV1, MAPK1, MAPRE1, MBD2, MDN1, MED1, MED11, MICAL3, MIEN1, MPDU1, MRPL49, MZB1, NIPBL, NUFIP1, NXT1, PNPLA8, RPSA, RTN3, SLC25A28, SLC25A6, SMARCA2, SP110, SRPRA, SSNA1, ST14, ZNF585B, ZNF613
Column: 41540_2019_90_MOESM4_ESM.xlsx-BRCA_GeneSets-Unnamed_79
Caption: of the data, the clusters of co-expression (subsequently referred to as modules, Supplemental Table **2**)  Supplemental Table 2

Genes (58): ALDOB, ALOX12, ANAPC4, ANKRD30A, ARL1, ASB7, ATP13A1, ATP13A4, ATP6V0A2, ATP6V0D2, ATP6V1E2, ATXN1, BTF3L4, BTNL9, CACYBP, CAT, CCDC71, CPSF7, DBT, EFNA3, EGLN1, FA2H, FHOD1, FOXB1, FUS, GMFB, GSDMD, H3C3, HMCN2, ILDR1, ILRUN, ITGA3, JRK, KRIT1, LYRM2, MAPK11, MED23, MEF2D, METAP1D, MGME1, MICALL1, MIEN1, MPV17, NUDT15, OBSL1, P2RX1, PAN3, POLR2J, RSL1D1, SART1, SMU1, SP100, SP140L, SRSF8, STT3A, SURF1, ZNF586, ZNF614
Column: 41540_2019_90_MOESM4_ESM.xlsx-BRCA_GeneSets-Unnamed_80
Caption: of the data, the clusters of co-expression (subsequently referred to as modules, Supplemental Table **2**)  Supplemental Table 2

Genes (58): ALOX12, ALOX12B, ANG, ANKRD30B, ARL5A, ASCC1, ATP11A, ATP13A2, ATP13A5, ATP6V0D2, ATP6V1B2, AXIN2, BACE1, BUB1, C1QTNF2, C6orf136, CARHSP1, CAV1, CENATAC, CIAO2B, CRCP, CROCC, DCAF5, EFNA4, EIF2D, FAM131B, FKBP1A, FPGS, GDE1, GMPR2, GRIN1, HGH1, HMX1, HPCA, IPO4, JMJD6, KAT14, LANCL2, MANEA, MAPK12, METTL4, MIEF1, MKKS, MRM3, NAP1L4, NUFIP1, OSBPL2, PCYT1B, SCYL1, SEC11A, SLC60A2, SNAPC3, SP110, ST14, ST6GALNAC4, SURF6, SWAP70, ZNF615
Column: 41540_2019_90_MOESM4_ESM.xlsx-BRCA_GeneSets-Unnamed_81
Caption: of the data, the clusters of co-expression (subsequently referred to as modules, Supplemental Table **2**)  Supplemental Table 2

Genes (57): ALOX12B, ANKFN1, ANKRD50, ANTKMT, ARL6, ASNSD1, ATP11B, ATP6V1B2, ATP8A1, ATXN7L2, AVEN, AXL, BACH2, BUB1B, C1QTNF4, CASP2, CAV2, CCDC93, CREB1, DCAF8, EGLN1, EIF2S3, FRMPD1, GAPVD1, GDPD3, HABP4, HOXB1, HSF1, INTS15, ISCA2, KAT7, KCNA2, LMTK2, MAP3K7, MB, MEX3C, MIF, MIS12, MLLT6, MPC1, MTHFD2L, NARS2, OSER1, PAN3, PCCA, PIM2, POMZP3, PSME3IP1, SELENOH, SLC25A6, SP140L, STAT2, STT3A, SWI5, TBKBP1, ZNF600, ZNF616
Column: 41540_2019_90_MOESM4_ESM.xlsx-BRCA_GeneSets-Unnamed_82
Caption: of the data, the clusters of co-expression (subsequently referred to as modules, Supplemental Table **2**)  Supplemental Table 2

Genes (56): AIRIM, ALOX15, ANKMY1, ANO2, ARL6IP5, ATAD1, ATP11C, ATP8A1, ATP8B4, AUP1, AZIN2, B3GNT5, BAG2, C3orf70, CAVIN2, CHLSN, CREBZF, CRY2, DCLRE1C, EIF2D, ELF3, FCSK, GFER, GLE1, GNPNAT1, HES7, HSPA4L, ICAM5, INTS2, JKAMP, KBTBD2, KIFC2, MAP7, MCAT, MIB1, MIMS2, MLLT6, MLX, MNT, MRGBP, MRPL18, NDUFC2, PCID2, PDRG1, PNOC, POP7, SF3B2, ST6GALNAC4, SWAP70, TBC1D13, TBCEL, TCHH, TDRD7, YJU2B, ZNF607, ZNF649
Column: 41540_2019_90_MOESM4_ESM.xlsx-BRCA_GeneSets-Unnamed_83
Caption: of the data, the clusters of co-expression (subsequently referred to as modules, Supplemental Table **2**)  Supplemental Table 2

Genes (56): ALOX15, ALOXE3, ANO5, ARL6IP6, ATE1, ATP13A4, ATP8B4, ATXN7L1, AURKAIP1, B3GLCT, B3GNT7, BCAT1, C6, CBLN4, CBX2, CCDC136, CRYGS, CTRB1, EIF2S3, ELK4, FAM174C, FAM234A, FIRRM, FZD9, GGA2, GNPDA1, GOLGA5, HMCN2, HSPB9, ITGA3, KCTD2, KDM6A, LACTB2, MCCC1, MED15, MLLT3, MLX, MMAB, MPDU1, MRPS26, MTO1, MYH10, NDUFV1, PCCA, PDS5B, PFDN4, POT1, POU2AF1, SIPA1, STAT2, TESK1, THYN1, TLR3, TMEM141, ZNF610, ZNF667
Column: 41540_2019_90_MOESM4_ESM.xlsx-BRCA_GeneSets-Unnamed_84
Caption: of the data, the clusters of co-expression (subsequently referred to as modules, Supplemental Table **2**)  Supplemental Table 2

Genes (54): ALOXE3, ANKRD24, ANXA9, ARL8B, ATF1, ATP13A5, B2M, B3GALT6, B4GALT5, BCHE, C19orf25, C1orf122, C7, CCDC18, CCDC3, CCNL1, CTDSP1, CYP3A4, DDX59, ELF3, ENAH, FBRS, FHOD1, GABARAPL2, GLYR1, GOLGA2, GON7, HMX1, IGLL1, JMJD6, KHDRBS1, MCM9, MICAL3, MMAB, MPDZ, MPP2, MPV17, MRTFA, MTRF1L, NAPB, NCBP3, NRGN, PCID2, PHF11, PIGU, PPP1R35, SLC29A2, TBCEL, TDRD7, TIMM21, TIMM8B, TMEM203, TRAFD1, ZNF613
Column: 41540_2019_90_MOESM4_ESM.xlsx-BRCA_GeneSets-Unnamed_85
Caption: of the data, the clusters of co-expression (subsequently referred to as modules, Supplemental Table **2**)  Supplemental Table 2

Genes (60): ALX1, ANKRD30A, AP1M2, ARL13B, ATF2, ATXN7L1, AVEN, B3GNT4, BACE1, BACE2, BANK1, BEAN1, C19orf47, C8orf88, CCDC68, CCNL2, CIMIP2C, CUL9, DBT, DENND3, ELK4, ENSA, FBXL16, FKBP1A, GALNS, GNG13, GPR137C, GTF2E1, HOXB1, IL17C, IMPA1, KAT7, KIAA0586, LLGL2, LRRC61, MDN1, MICALL1, MIX23, MPP2, MPST, MRM1, MRM3, MTMR12, NCOA3, NCOR1, NDUFAF7, NTN3, PDS5B, PIBF1, POLR3F, PSMC2, SLAMF7, THYN1, TIRAP, TLR3, TMEM8B, TOR1A, TRIM14, ZNF614, ZNRD2
Column: 41540_2019_90_MOESM4_ESM.xlsx-BRCA_GeneSets-Unnamed_86
Caption: of the data, the clusters of co-expression (subsequently referred to as modules, Supplemental Table **2**)  Supplemental Table 2

Genes (61): ALX1, ALX3, ANKRD30B, APBB2, ARL14EP, ATG3, AVPI1, B2M, B3GNT8, BACH2, BARX1, BASP1, BEND6, BPNT2, C19orf53, CCDC102B, CCDC77, CDCP1, CYB561D1, DCAF5, DEMA1, DENND4C, ENAH, EPRS1, FCRLB, FRMPD1, GAN, GNPTG, GSKIP, GTF3C4, ICAM5, IL34, KBTBD2, KLHDC2, LRWD1, MED23, MIEF1, MRM1, MRPL10, MRPL40, MTHFD2L, MTRR, NCOA6, NEDD1, NT5DC1, NUDT22, PHF11, POLR1D, PPP1R3D, PSORS1C1, SLC15A2, STX3, TIMM8B, TMEM123, TMEM273, TMEM98, TOR1B, TRAFD1, UNC93B1, ZNF615, ZNF765
Column: 41540_2019_90_MOESM4_ESM.xlsx-BRCA_GeneSets-Unnamed_87
Caption: of the data, the clusters of co-expression (subsequently referred to as modules, Supplemental Table **2**)  Supplemental Table 2

Genes (53): ALX3, AMBN, ANKRD50, APH1B, ARMC8, ATG4A, B3GNT3, B3GNT5, B4GALT2, BAG2, BATF2, BATF3, BGN, C11orf96, CCDC127, CCDC178, CDK3, CFAP20DC, DBP, DCAF8, DRC4, ENSA, ERO1B, FCSK, FGFRL1, GRIN2D, GTF3C5, INTS8, IQCC, KCTD2, KTN1, LSM5, MICOS13, MIF, MRPL10, MRPL45, MTFP1, MYO5B, NDRG3, NEURL2, NUP43, NUP98, PIBF1, POMP, SLC60A2, SOAT2, TIRAP, TMEM126A, TMX3, TOR2A, TRIM14, ZNF616, ZNF776
Column: 41540_2019_90_MOESM4_ESM.xlsx-BRCA_GeneSets-Unnamed_88
Caption: of the data, the clusters of co-expression (subsequently referred to as modules, Supplemental Table **2**)  Supplemental Table 2

Genes (57): AMBN, AMBP, ANO2, APMAP, ARMCX5, ATG12, B3GNT7, B9D2, BAHD1, BANK1, BBOX1, BCL2A1, BHLHE22, C4orf46, CCDC138, CCL14, CDK5RAP3, DCLRE1C, DCP1A, DICER1, EPRS1, ETV3, FKBP10, FZD9, GATD3, GCSH, GSPT1, GSTZ1, HARS1, IGLL1, ISX, JPH1, LIN52, LRRC45, LTO1, MALSU1, MPC1, MRPL45, MSL1, MTMR3, MYH10, NAPG, NDUFAF5, NUP88, NUS1, POLR1D, PSMA7, RBM48, TAF1L, TM4SF5, TMEM126B, TMEM74B, TOPORS, TRAF2, UNC93B1, ZNF649, ZNF780A
Column: 41540_2019_90_MOESM4_ESM.xlsx-BRCA_GeneSets-Unnamed_89
Caption: of the data, the clusters of co-expression (subsequently referred to as modules, Supplemental Table **2**)  Supplemental Table 2

Genes (56): AMBP, AMELX, ANO5, APOM, ARPC3, ATIC, B4GALT5, BABAM1, BASP1, BCAT1, BCL11A, BCL11B, BHLHE41, C16orf89, C5orf34, CACTIN, CCDC150, CCM2L, CDK11A, DDB2, DIP2A, ERO1B, EXOC8, FLYWCH1, GABARAPL2, GFOD2, GTF3C1, HAUS4, IL17C, JRK, JSRP1, LRRC59, MBLAC1, MRPL18, MSL1, MTA2, MYORG, NARS1, NCBP3, NINL, OBSCN, ORC3, OSBP, POMP, PROSER1, PSMF1, RCC1L, TAF6L, TMEM123, TMEM216, TNFRSF17, TPGS2, TRIM32, ZNF667, ZNF780B, ZNFX1
Column: 41540_2019_90_MOESM4_ESM.xlsx-BRCA_GeneSets-Unnamed_90
Caption: of the data, the clusters of co-expression (subsequently referred to as modules, Supplemental Table **2**)  Supplemental Table 2

Paper: PMC6459838 (part 2 of 35)
